Paper: PMC2831811
Source: Rummagene, which extracts columns of genes from supplementary tables. Genes are given as human symbols even where the study used another organism, and not in the table's order.

Column: 1471-5945-10-1.nxml--Symbol
Caption: With this threshold **2**  Genes that act as a genomic classifier for response to treatment of psoriasis with AlefaceptCREMMAFFCLIC1SASH3WEE1AOF2SULT1A3PSMB3PLCB1SULT1A1NLRP1ATP5OPOU2F2FTLCCL5NBPF10DDOSTPPIBPURAIFI35TUFMEEF1GHDAC3
Genes (23): ATP5PO CCL5 CLIC1 CREM DDOST EEF1G FTL HDAC3 IFI35 KDM1A MAFF NBPF10 NLRP1 PLCB1 POU2F2 PPIB PSMB3 PURA SASH3 SULT1A1 SULT1A3 TUFM WEE1
